Gene lists read by software from the paper's tables and supplementary files (Rummagene). Names were converted to human gene symbols, whatever the organism studied; row order is not kept.

Genes (71): AATF ADSL ATP8B1 AXIN1 BAIAP2 BAZ1B CACNA1B CDC45 CHRNA7 CLPB CRHR1 CRKL CSMD1 CTNNA3 CTNND2 CYFIP1 DCC DDX53 DKK1 DLG1 DLG2 DLG4 DVL2 EHMT1 FANCA FLNA FMN2 GOLGA4 GREM2 GRK5 IKBKG ITPR1 KLF13 LIMK1 MALL MAPK3 MAPT MED27 MLXIP MYH11 NDE1 NLGN3 NPHP1 NRXN1 NSF PAK2 PHF2 PMM2 PRDX3 PRKG1 PRMT8 RFX3 SET SGSM3 SMARCA2 SPTAN1 STUB1 SUMF1 TADA2A TAOK2 THAP7 TRA2B TSSK2 TTC28 TUBGCP5 USP7 WNK2 WNT3 ZNF276 ZNF383 ZNF585B
Column: 13229_2020_355_MOESM18_ESM.xlsx-Supplemental_Table_5-Gilman

Genes (673): A2M AADACL2 AARSD1 ABCA12 ABCA13 ABCA2 ABI2 ABI3BP ACACB ACP2 ACRBP ACTN4 ADA2 ADAM18 ADAM22 ADAM33 ADAMTS7 ADCY5 ADGRB3 ADGRE1 ADGRG5 ADGRL2 ADGRV1 ADNP AGAP2 AGK AGO1 AHNAK2 AK1 ALMS1 AMY2B ANK2 ANK3 ANKS1A ANO5 ANTXR1 AP3B2 AP3D1 APAF1 APH1A APOC3 AREL1 ARHGAP21 ARHGAP45 ARHGEF10L ARID1B ASAH2 ASB1 ASB14 ATP10D ATP1B1 ATP2B4 B9D1 BCHE BCL11A BCORL1 BEST3 BICRAL BIRC6 BLTP2 BMP1 BRCA2 BRD1 BRWD1 BTN1A1 C2CD3 C2orf42 C3 CACHD1 CACNA1D CACNA1E CACNA1S CACNA2D3 CAD CAMSAP1 CAPN10 CASK CATSPERG CBX4 CCAR2 CCDC14 CCDC18 CCDC90B CD151 CD72 CDC42BPB CDCA7L CDH5 CDX2 CEP350 CERS6 CFAP251 CFAP74 CGNL1 CHD1 CHD2 CHD3 CHD7 CHD8 CHRND CIAO1 CISH CIT CLCA2 CLCN7 CNGB1 CNOT1 CNOT3 CNOT4 CNOT6 CNPY2 CNST COL12A1 COL25A1 COL26A1 COLEC12 CPA4 CPZ CSAD CSDE1 CSMD1 CST9 CSTA CSTF2T CTNNB1 CTPS2 CTTNBP2 CUBN CUL3 CUL5 CYP4F12 CYP4F3 CYP4Z1 DAB2 DAG1 DBR1 DCAF11 DCAF4 DCAF4L2 DCAF5 DDB1 DDR2 DDX20 DENND10 DENND5A DENND5B DENR DEPDC7 DHX9 DICER1 DIP2A DIP2C DISC1 DLL1 DNAH10 DNAH11 DNAH17 DNAH2 DNAH5 DNAH9 DNAJB9 DNMT3A DPP3 DST DUS1L DUSP14 DUSP15 DUSP3 DXO DYNAP DYRK1A EBAG9 ECM2 EFCAB5 EFCAB6 EFCAB8 EFR3A EGFR EHD2 EIF2B5 EIF3G EIF4A1 ELAPOR1 ELK1 ELOVL1 ELP1 EMC4 ENPP2 EP400 EPHA1 EPHB2 EPHX2 ERP44 ESS2 ETFB FAM120B FAM177B FAM8A1 FAM91A1 FAT1 FBH1 FBN1 FBXL6 FBXO10 FBXW9 FCGBP FCRL6 FEZF2 FGD3 FGF22 FLG FN1 FOXP1 FREM3 FRYL G3BP2 GABRB3 GAK GALNT17 GALNT18 GALNT9 GCN1 GIMAP8 GJA10 GLMN GLRA2 GNAS GNRHR GOLGA3 GOLGA4 GORASP2 GPR139 GPR146 GPRASP1 GPRIN3 GPS1 GRIN2B GRM7 GSAP GSE1 GSKIP GTF2IRD1 GTF3C1 GYPE H2AC8 H2AZ2 HDAC9 HDLBP HERC1 HIGD2A HMGXB3 HNRNPF HNRNPUL1 HRH2 HSD3B1 HSPA4 HSPB2 HTATIP2 ICA1 IFIH1 IFNA4 IKBIP IL20RB INCENP INPP5B IQCE IQGAP2 IQGAP3 IRF2BPL ISY1 ITGA5 ITGA7 ITGB3 ITPR1 ITSN2 JCAD JMJD1C JUP KANK1 KANSL2 KATNAL2 KCNC1 KCNMA1 KCNS1 KCTD20 KDM6B KIAA0232 KIAA1549 KIF18A KIRREL2 KIRREL3 KMT2A KMT2C KMT2E KMT5B KRABD3 KRT80 KRTAP9-3 L1TD1 L3MBTL1 LAMB2 LAMB3 LAMC3 LCN10 LIX1 LLGL1 LMTK3 LRP1 LRP2 LRRC31 LRRC40 LTBP1 LTN1 LVRN LY6G6F LZTR1 MACC1 MADD MANSC1 MAP4 MAPK13 MBD5 MBNL1 MCAM MCOLN3 MDN1 MED13L MEF2C MEGF11 METTL14 MFRP MICAL2 MINDY2 MKI67 MMP8 MMRN2 MOB4 MPDZ MPHOSPH8 MPO MR1 MROH7 MRTFB MSH6 MST1R MTCL3 MTHFS MTMR12 MTMR2 MTMR9 MUC16 MUC17 MUC2 MUC4 MUC5B MYB MYBBP1A MYCBP2 MYH10 MYH9 MYO7B MYO9B MYOF NAA40 NACA NAPRT NAV2 NAXD NCAPD2 NCKAP1 NCOR1 NEB NF1 NFIA NIBAN2 NISCH NLGN1 NLRX1 NOLC1 NOTCH3 NPFFR2 NR2F1 NR3C2 NR4A2 NRXN1 NSUN7 NTNG1 NUAK1 NUP133 OBSL1 OPLAH OPRL1 OR10Z1 OR11L1 OR52E6 OR5AC2 OR5M9 OR8H1 OSER1 PACS2 PAEP PAFAH1B2 PAOX PAX5 PBRM1 PCDHA13 PCDHB16 PCDHB4 PCNX1 PCOLCE PDCD1 PDGFD PDIA6 PDLIM1 PER1 PEX5L PFKM PGAP6 PHF19 PHF2 PHF3 PIAS1 PIK3R2 PITPNM3 PIWIL4 PLCD4 PLD5 PLEKHA4 PLEKHA8 PLOD3 PLXDC1 PLXNB1 PM20D1 PNISR PNPLA7 POGZ POLQ POLR2A POLRMT POU3F4 PPIP5K2 PPM1D PPP1R15B PPP1R26 PPP2R1B PPRC1 PRAMEF12 PRCP PRKCA PROS1 PRPF39 PSEN1 PSMG4 PTEN PTGES PTGR1 PTK7 PTPRK PTPRM PWWP2A PXDN PYHIN1 RAB2A RABGGTA RABL6 RAD21L1 RBM27 RBMS3 RDH8 RELN REST RETN RFWD3 RFX2 RFX8 RGMA RGS22 RHOT2 RIC1 RIC8A RIMS1 RIMS2 RNF123 RNF38 RNPEPL1 RO60 ROS1 RPL21 RPS6KA3 RPS6KB2 RTF1 RTN4RL1 RUVBL1 RYR1 SBF1 SBF2 SCARB2 SCN1A SCN2A SCP2 SCRIB SCUBE2 SDHA SEC24D SEMA4G SESN2 SETBP1 SETD2 SETD5 SF1 SFPQ SGSM3 SH2D3C SH3RF3 SHANK2 SLC17A3 SLC22A9 SLC25A29 SLC25A39 SLC26A5 SLC2A10 SLC30A5 SLC39A5 SLC4A2 SLC5A1 SLC6A1 SLC6A13 SLC6A3 SLC7A7 SLCO1C1 SLFN5 SMAD2 SMARCC1 SMARCC2 SMC3 SMCHD1 SNAPC5 SND1 SNRK SNTG1 SNX5 SORCS1 SP7 SPAG17 SPANXD SPAST SPATA13 SPATA31F1 SPMIP8 SPP2 SRBD1 SRCAP SRGAP3 SRPRA ST3GAL3 ST3GAL6 STARD9 STAT2 STIL STK11 STK36 STXBP1 STXBP3 SUCLA2 SUPT16H SV2B SVIL SWAP70 SYNE1 SYNRG TANC2 TAS2R10 TAS2R3 TATDN2 TBC1D23 TBC1D2B TBL1XR1 TBR1 TBX18 TCF3 TCF7L1 TECTA TEKT1 TET1 TGM3 THBS3 THSD7A TIPIN TLK2 TM4SF19 TMC4 TMEM178A TMEM41A TMPRSS2 TNKS TOP1 TOP3B TOPORS TPK1 TRAF7 TRAPPC14 TRDMT1 TREH TRIM17 TRIM6 TRIO TRIP12 TROAP TRPM5 TRPM7 TRPV5 TRRAP TSC2 TSNARE1 TSPAN17 TSR2 TTF2 TTN TUBA1A TUBGCP5 TXNDC5 UBE3C UBN2 UBR3 UGGT1 UGT2B10 UIMC1 UNC80 UPF3A USH2A USP15 USP24 USP46 UTP20 VAV3 VCP VNN1 VPS18 VPS39 VPS4A VWCE WDFY3 WDR4 WDR55 WHR1 XIRP1 XPO5 YTHDC2 ZBTB41 ZC3H12B ZFP69 ZFYVE26 ZKSCAN5 ZMAT5 ZMYM2 ZMYND11 ZMYND8 ZNF213 ZNF292 ZNF311 ZNF335 ZNF33A ZNF366 ZNF404 ZNF420 ZNF445 ZNF451 ZNF594 ZNF638 ZNF644 ZNF813 ZNF860 ZNF99
Column: 13229_2020_355_MOESM18_ESM.xlsx-Supplemental_Table_5-Iossifov_RDNV

Genes (101): ADNP AGAP2 ANK2 APH1A ARID1B ASH1L ASXL3 ATP1B1 AXL BCL11A BIRC6 BLTP2 BRSK2 BRWD1 CACNA1D CACNA2D3 CAPN12 CCSER1 CD163L1 CDC42BPB CERS4 CHD8 CSDE1 CSNK1E CSTF2T CUL3 DNAH10 DPP3 DYNLT2 DYRK1A EMSY EP400 ETFB FCRL6 GABRB3 GALNT18 GGNBP2 GRIN2B GSDMC GSE1 HDLBP IQGAP2 JADE2 JUP KATNAL2 KDM3A KDM4B KDM6B KLC1 KMT2C KMT5B KRT34 LEO1 LRRC14 MIB1 MTMR12 MYH10 MYO9B MYOC MYT1L NAA15 NAXD NCKAP1 NR3C2 NRXN1 NSD2 PCOLCE PLA1A POGZ PPM1D PRPF39 PTEN PTPRM QRICH1 RAB2A RANBP17 RELN S100G SCARA3 SCN2A SETBP1 SHANK3 SIX2 SLC6A1 SLCO1B1 SLCO1B3 SMURF1 SRPK2 STXBP5 SYNGAP1 TAF4 TBR1 TCF3 TGM1 TRIO TTLL3 UBN2 UTP6 VIL1 ZNF559 ZNF774
Column: 13229_2020_355_MOESM18_ESM.xlsx-Supplemental_Table_5-DeRubeis_RCV

Genes (824): AAK1 ABCA2 ABCA3 ABCG1 ABR ACLY ACO2 ACTB ADAP1 ADARB1 ADCY1 ADCY5 ADD1 ADGRB1 ADGRB2 ADGRL1 ADGRL3 ADNP AFF3 AFF4 AGAP1 AGAP2 AGAP3 AGO1 AGO2 AGPAT3 AGRN AGTPBP1 AHDC1 AKAP6 AKAP9 AKT3 ALDOA ALDOC ALS2 AMPH ANAPC1 ANK1 ANK2 ANK3 ANKRD11 ANKRD17 ANKRD52 AP1B1 AP2A1 AP2A2 AP2B1 AP3D1 APBA1 APBB1 APC APC2 APLP1 APOE APP ARAP2 AREL1 ARF3 ARFGEF1 ARFGEF3 ARHGAP20 ARHGAP21 ARHGAP23 ARHGAP32 ARHGAP33 ARHGAP35 ARHGAP44 ARHGEF11 ARHGEF12 ARHGEF17 ARHGEF2 ARHGEF4 ARHGEF7 ARID1A ARID1B ARID2 ARNT2 ARPP21 ARRB1 ARVCF ASH1L ASIC2 ASPNAT ATF7IP ATG2A ATG2B ATG9A ATMIN ATN1 ATP13A2 ATP1A1 ATP1A2 ATP1A3 ATP1B1 ATP2A2 ATP2B2 ATP2B4 ATP5F1A ATP5F1B ATP6V0A1 ATP6V0D1 ATP6V1B2 ATP9A ATXN1 AUTS2 B3GAT1 BAG6 BAP1 BAZ2A BCAN BCL9L BCR BIRC6 BLTP1 BLTP2 BLTP3B BMPR2 BPTF BRD4 BRINP2 BRSK1 BRSK2 BSN C2CD2L CABIN1 CACNA1A CACNA1B CACNA1E CACNA1G CACNA1I CACNB1 CACNB3 CADPS CALM1 CALM3 CAMK2A CAMK2B CAMK2N1 CAMKK2 CAMSAP1 CAMSAP2 CAMTA1 CAMTA2 CAND1 CASKIN1 CBX6 CCSER2 CDC42BPA CDC42BPB CDK16 CDK17 CDK5R1 CDK5R2 CDKL5 CELF5 CELSR2 CELSR3 CEP170B CHD3 CHD4 CHD5 CHD6 CHD8 CHN1 CHN2 CHST2 CIC CIT CKAP5 CKB CLASP1 CLASP2 CLCN3 CLEC16A CLIP3 CLSTN1 CLTC CNP COBL COPG1 CPE CPLX1 CPLX2 CPT1C CREBBP CRMP1 CRTC1 CTBP1 CTNNB1 CTNND2 CUL9 CUX1 CUX2 CYFIP2 DAB2IP DAGLA DAPK1 DCAF6 DCLK1 DCTN1 DDN DDX24 DENND5A DGCR2 DGKZ DHX30 DICER1 DIDO1 DIP2A DIP2B DIP2C DIRAS2 DISP2 DLC1 DLG2 DLG4 DLG5 DLGAP1 DLGAP2 DLGAP3 DLGAP4 DMTN DMWD DMXL2 DNAJC6 DNM1 DOCK3 DOCK4 DOCK9 DOP1A DOP1B DOT1L DPP8 DPYSL2 DSCAM DSCAML1 DST DTNA DTX1 DUSP8 DYNC1H1 EEF1A2 EEF2 EGR1 EHMT1 EHMT2 EIF4G1 EIF4G2 EIF4G3 ELFN2 ELMO2 EMC1 EML2 ENC1 EP300 EP400 EPB41L1 EPHA4 EPN1 EXTL3 FAM120A FAM171B FAM91A1 FASN FAT1 FAT2 FAT3 FAT4 FBXL16 FBXL19 FBXO41 FCHO1 FHIP1B FKBP8 FOXK2 FOXO3 FRMPD4 FRY FSCN1 FYN GABBR1 GABBR2 GARNL3 GAS7 GBF1 GCN1 GIT1 GLUL GNAL GNAO1 GNAS GNAZ GNB1 GPAM GPM6A GPR158 GPR162 GPRIN1 GRAMD1B GRIK3 GRIK5 GRIN1 GRIN2A GRIN2B GRK2 GRM4 GRM5 GSK3B GTF3C1 GTF3C2 HCFC1 HCN2 HDAC4 HDAC5 HDLBP HEATR5B HERC1 HERC2 HIPK1 HIPK2 HIPK3 HIVEP1 HIVEP2 HIVEP3 HK1 HMGXB3 HNRNPUL1 HSP90AB1 HTT HUWE1 ICE1 IDS IGSF9B INPP4A INTS1 IPO13 IPO4 IPO5 IQSEC2 IQSEC3 IRS2 ITPR1 ITSN1 JAK1 JPH3 JPH4 KALRN KAT6A KCNA2 KCNB1 KCNC3 KCND2 KCNH1 KCNH3 KCNH7 KCNMA1 KCNQ2 KCNQ3 KCNT1 KDM4B KDM5C KDM6B KIF1A KIF1B KIF21A KIF21B KIF3C KIF5A KIF5C KIFC2 KLC1 KLHL22 KMT2A KMT2C KMT2E KNDC1 LARGE1 LARS2 LHFPL4 LINGO1 LLGL1 LMTK1 LMTK2 LMTK3 LPIN2 LRP1 LRP3 LRP8 LRRC41 LRRC4B LRRC7 LRRC8B LRRN2 LYNX1 LZTS3 MACF1 MADD MAGED1 MAGI2 MAN2A2 MAP1A MAP1B MAP2 MAP3K12 MAP4 MAP4K4 MAP7D1 MAPK1 MAPK4 MAPK8IP1 MAPK8IP3 MAPKBP1 MARF1 MAST1 MAST2 MAST4 MAZ MBD5 MBP MED13 MED13L MED14 MED16 MEF2D MFHAS1 MGAT5B MIB1 MICAL2 MINK1 MMP24 MON2 MPRIP MRTFB MTCL1 MTMR4 MTOR MTSS2 MYCBP2 MYH10 MYO10 MYO16 MYO18A MYO5A MYT1L NACAD NAV1 NAV2 NAV3 NBEA NCAM1 NCAN NCDN NCKAP1 NCOA1 NCOA2 NCOA6 NCOR1 NCOR2 NCS1 NDRG2 NDRG4 NDST1 NEDD4 NEURL1 NEURL4 NF1 NFIC NFIX NGEF NHSL1 NISCH NLGN2 NLGN3 NOMO1 NPAS2 NPTXR NR2F1 NRGN NRIP1 NRXN1 NRXN2 NRXN3 NSD1 NSF NSMF NTRK2 NTRK3 NUP98 NWD1 OGDH OLFM1 OXR1 PACS1 PACS2 PAK6 PCDH1 PCDH10 PCDH7 PCDH9 PCDHA4 PCDHAC2 PCDHGA12 PCDHGC3 PCLO PCNX1 PCNX2 PCNX3 PDE2A PDE4B PDE4DIP PDE8B PDS5B PDZD2 PDZD8 PEG3 PER1 PFKM PGM2L1 PHACTR1 PHF12 PHF20 PHLDB1 PHYHIP PI4KA PIGQ PIKFYVE PINK1 PIP5K1C PITPNM1 PITPNM2 PJA2 PKD1 PKP4 PLCB1 PLCH2 PLD3 PLEC PLP1 PLPPR4 PLXNA1 PLXNA2 PLXNA4 PLXNB1 PLXND1 POLR2A PPARGC1A PPFIA3 PPM1E PPP1R37 PPP1R9B PPP2R1A PPP2R2C PPP2R5B PPP3CA PPP6R1 PPP6R2 PREX1 PREX2 PRICKLE2 PRKACB PRKCB PRKCE PRKCG PRPF8 PRR12 PRRC2A PRRC2B PRRC2C PSAP PSD PTCH1 PTEN PTK2 PTK2B PTPN11 PTPN5 PTPRD PTPRF PTPRG PTPRJ PTPRN2 PTPRS PTPRT PUM1 PUM2 QKI R3HDM1 R3HDM2 RALGAPA1 RALGAPB RALGDS RAP1GAP RAP1GAP2 RAPGEF1 RAPGEF2 RAPGEF4 RAPGEFL1 RASGRF1 RASGRP1 RC3H1 RC3H2 RELN RERE REV3L RGS7BP RHOB RHOBTB2 RIMBP2 RIPOR1 RPH3A RPRD2 RPTOR RTN1 RTN3 RTN4 RTN4R RUBCN RUSC1 RUSC2 RYR2 SALL2 SAMD4B SAP130 SASH1 SBF1 SCAF1 SCAP SCN2A SCN8A SEC14L1 SEC16A SEC23A SECISBP2L SETD5 SETX SEZ6L2 SGIP1 SGSM2 SH3BP4 SHANK1 SHANK2 SHANK3 SIPA1L1 SIPA1L2 SIPA1L3 SKI SLC12A5 SLC12A6 SLC17A7 SLC1A2 SLC22A17 SLC24A2 SLC25A23 SLC4A3 SLC4A4 SLC4A8 SLC6A1 SLC6A17 SLC8A1 SLC8A2 SLITRK5 SMARCA2 SMARCA4 SMARCC2 SMG1 SMPD3 SNAP25 SNAP91 SNPH SOBP SON SORBS2 SORL1 SORT1 SPAG9 SPARCL1 SPEG SPEN SPHKAP SPIRE1 SPRED1 SPRN SPTAN1 SPTB SPTBN1 SPTBN2 SRCIN1 SREBF2 SRGAP3 SRRM2 STK25 STOX2 STRN4 STXBP1 STXBP5 SUPT6H SV2A SV2B SYMPK SYN1 SYNE1 SYNGAP1 SYNGR1 SYNJ1 SYNPO SYT1 SYT7 TANC2 TAOK1 TAOK2 TBC1D9 TBC1D9B TCAF1 TCF20 TCF25 TCF4 TEF TENM2 TENM4 THRA TIAM1 TLE3 TLN2 TMEM132A TMEM151A TMEM151B TMEM63B TMEM8B TMOD2 TNIK TNK2 TNKS TNPO2 TNRC18 TNRC6B TNS3 TOGARAM1 TPPP TRAK1 TRAK2 TRAPPC10 TRIL TRIM2 TRIM3 TRIM32 TRIM37 TRIM9 TRIO TRIP12 TRO TRPC4AP TRPM3 TRRAP TSC2 TSC22D1 TSHZ1 TSPAN7 TSPOAP1 TSPYL4 TTBK1 TTBK2 TTC3 TTC7B TTLL7 TTYH1 TTYH3 TUBB3 TULP4 UBA1 UBAP2L UBE2O UBE3B UBE3C UBQLN1 UBQLN2 UBR3 UBR5 ULK1 ULK2 UNC13A UNC13C UNC5A UQCRC1 USF3 USP22 USP32 USP34 USP5 USP9X VAMP2 VPS13D VPS41 WASF1 WDFY3 WDR13 WDR6 WNK1 WNK2 WWC1 XPO6 XPO7 YWHAG ZBTB18 ZC3H4 ZC3H7B ZCCHC14 ZEB2 ZER1 ZFHX2 ZFR ZFYVE1 ZHX3 ZMIZ1 ZMIZ2 ZNF106 ZNF365 ZNF462 ZNF521 ZNF536 ZNF704 ZNF827 ZNFX1 ZSWIM8 ZYG11B
Column: 13229_2020_355_MOESM18_ESM.xlsx-Supplemental_Table_5-Darnell_FMRP

Genes (393): AASS ABAT ABCC8 ABCD1 ACOX1 ACSL4 ADA ADSL AFF2 AGA AGTR2 AK1 ALDH18A1 ALDH3A2 ALDH4A1 ALDH5A1 ALDOA ALG12 ALG2 ALG3 ALG6 AMT ANTXR1 AP1S2 ARG1 ARHGEF6 ARHGEF7 ARHGEF9 ARSA ARX ASAH1 ASL ASPA ASPM ASS1 ATN1 ATP2A2 ATP6AP2 ATP7A ATR ATRX AVPR2 B4GALT1 B4GALT7 BBS1 BBS2 BBS4 BCKDHA BCKDHB BCOR BCS1L BRAF BRWD3 BSCL2 BSND BTD CA2 CASK CBS CDH15 CDK8 CDKL5 CHD7 CLCN4 CLCNKB CLN3 CLN5 CLN6 CLN8 CNTNAP2 COX10 CPS1 CREBBP CRIPTO CTSA CUL4B CYB5R3 CYP21A2 CYP27A1 DBT DCX DHCR7 DIPK2A DKC1 DLD DLG3 DMD DMPK DNMT3B DPAGT1 DPM1 DPYD DPYS DUOX2 DYRK1A EHMT1 EIF2AK3 EIF2S3 EMX2 EP300 ERCC2 ERCC3 ERCC5 ERCC6 ERCC8 FANCA FANCB FANCC FBN1 FGD1 FGFR1 FGFR2 FGFR3 FH FKRP FKTN FLNA FMR1 FOXP2 FRAS1 FTSJ1 FUCA1 G6PD GALE GALT GAMT GATM GCDH GCH1 GCSH GDI1 GFAP GK GLB1 GLDC GLI3 GM2A GNAS GNPAT GNPDA1 GNS GPC3 GPI GRIA3 GRIN2A GRIN2B GSS GUSB HCCS HCFC1 HCRT HDAC4 HDAC8 HESX1 HEXA HEXB HLCS HMGCL HPD HPRT1 HRAS HSD17B10 HUWE1 IDS IDUA IGBP1 IGF1 IKBKG IL10 IL1RAPL1 IQSEC2 ITGA7 JAG1 KAT6B KCNJ1 KCNJ11 KDM5C KLF8 KMT2B KMT2D KRAS L1CAM LAMA2 LAMP2 LARGE1 LAS1L LIMK1 LRPPRC MAGT1 MAN2B1 MANBA MAOA MAP2K1 MAP2K2 MAT1A MBTPS2 MCCC1 MCCC2 MCOLN1 MCPH1 MECP2 MED12 MED17 MED23 MGAT2 MID1 MKKS MLYCD MOCS1 MOCS2 MOGAT2 MOGS MPDU1 MPP3 MT-ATP6 MT-CO1 MT-CO2 MT-CO3 MT-CYB MT-ND5 MTCH1 MTHFR MTM1 MTR MTRR MYO5A NAA10 NAGLU NBN NDP NDUFA1 NDUFS1 NDUFS2 NDUFS4 NDUFS7 NDUFS8 NDUFV1 NECTIN1 NEU1 NEXMIF NF1 NHS NKX2-1 NLGN3 NLGN4X NLRP2 NLRP3 NPC1 NPC2 NRXN1 NSD1 NSDHL NTRK1 OAT OCRL OFD1 OPHN1 OTC PAFAH1B1 PAH PAK3 PANK2 PAX8 PC PCCA PCCB PCDH19 PDHA1 PEPD PEX1 PEX10 PEX12 PEX13 PEX16 PEX19 PEX2 PEX3 PEX5 PEX6 PEX7 PGK1 PHF6 PHF8 PLP1 PM20D1 PMM2 PNP PODXL POMGNT1 POMT1 PORCN POU1F1 PPOX PPT1 PQBP1 PRDX5 PRNP PRPS1 PRSS12 PSAP PTCH1 PTCH2 PTCHD1 PTEN PTHLH PTPN11 PTS QDPR RAB39B RAB3GAP1 RAB40AL RAF1 RAI1 RBM10 RELN RPL10 RPL15 RPS6KA3 SAR1B SC5D SCO2 SDHA SERPINA2 SETBP1 SGSH SHANK2 SHANK3 SHH SHOC2 SHROOM4 SIX3 SLC12A1 SLC12A6 SLC16A2 SLC17A5 SLC25A15 SLC35C1 SLC4A4 SLC5A5 SLC6A8 SLC7A7 SLC9A6 SMC1A SMPD1 SMS SOS1 SOX10 SOX3 SPRED1 SRGAP3 SRPX2 STXBP1 SUOX SURF1 SYN1 TAT TBCE TCF4 TCF7L2 TCN2 TG TGIF1 THOC2 THPO THRB TIMM8A TINAGL1 TPI1 TPO TPP1 TSC1 TSC2 TSHB TSHR TSPAN7 TTF1 TTF2 UBA2 UBE2A UBE3A UBR1 UPF3B XPA YY1 ZDHHC15 ZDHHC9 ZEB2 ZIC2 ZNF384 ZNF41 ZNF674 ZNF711 ZNF81
Column: 13229_2020_355_MOESM18_ESM.xlsx-Supplemental_Table_5-Parikshak_ID_genes

Genes (250): ABCD1 ACTB ACTG1 ADGRG1 ADK AGA ALDH3A2 ALG12 ALG3 ALG6 ALG8 ALG9 ANKH AP4B1 AP4E1 AP4M1 AP4S1 ARFGEF2 ARG1 ARHGEF9 ARID1A ARL13B ARL6 ASPM ASXL1 ATP6AP2 ATP6V0A2 ATP7A ATR BBS1 BBS12 BBS2 BBS4 BBS5 BBS7 BBS9 BCKDHA BCKDHB BCOR BRWD3 CA8 CBL CBS CC2D1A CC2D2A CDH15 CDK5RAP2 CEP135 CEP152 CEP41 CEP63 CHKB CHMP1A COG1 COG8 COL4A1 CPAP CPLANE1 CRBN CTNNB1 CTSA CUL4B CYB5R3 D2HGDH DAG1 DBT DIP2B DKC1 DLD DLG3 DNMT1 DPM1 DYNC1H1 EFTUD2 ELOVL4 EP300 ERCC1 ERCC2 ERCC3 ERCC5 ERCC6 ERCC8 ERLIN2 EXOSC3 EZH2 FANCB FH FKRP FKTN FLNA FUCA1 GAD1 GALC GALE GATAD2B GCH1 GDI1 GFAP GK GLB1 GNPTAB GNPTG GPC3 GRIK2 GRIN2A GTF2H5 GUSB HCCS HCFC1 HDAC4 HDAC8 HPRT1 HUWE1 HYCC1 IDH2 IDS IDUA IER3IP1 IGF1 IKBKG INPP5E KAT6B KCNJ10 KCNK9 KCNT1 KIF11 KIF7 KIFBP LAMA2 LARGE1 LZTFL1 MAN1B1 MAOA MAP2K2 MBTPS2 MCOLN1 MCPH1 MED17 MED23 MGAT2 MKS1 MOCS1 MOCS2 MPDU1 MPLKIP MYCN NDE1 NDUFA1 NECTIN1 NEU1 NRAS NSDHL NSUN2 OFD1 PAK3 PAX6 PCNT PDHA1 PGK1 PHF21A PIGL PIGO PIGV PLP1 PMM2 PNKP POLR3A POLR3B POMGNT2 POMT2 PORCN PRPS1 QDPR RAB18 RAB3GAP1 RAB3GAP2 RAB40AL RAD21 RAF1 RARS2 RBBP8 RECQL4 RELN RPS6KA3 RTTN RUBCN SHOC2 SHROOM4 SIL1 SKI SLC12A6 SLC16A2 SLC17A5 SLC1A1 SLC25A15 SLC25A22 SLC2A1 SLC35C1 SLC46A1 SLC4A4 SMARCA4 SMARCB1 SMARCE1 SMC3 SMS SNAP29 SOBP SOS1 SOX3 SPTAN1 SRD5A3 ST3GAL3 STIL SUMF1 SUOX SYP SYT14 TBC1D24 TBCE TCTN3 TECR TGFBR1 TGFBR2 TIMM8A TMEM138 TMEM165 TMEM216 TMEM231 TMEM237 TMEM67 TPK1 TRAPPC9 TRIM32 TSEN2 TSEN54 TSPAN7 TTC8 TUBA1A TUBB2B TUBB3 UBE2A VLDLR VRK1 WDR62 WDR81 ZC3H14 ZDHHC9 ZEB2 ZNF423 ZNF711
Column: 13229_2020_355_MOESM18_ESM.xlsx-Supplemental_Table_5-Pinto_ID_genes

Genes (152): ACSL4 ADNP ADSL AFF2 AHI1 ALDH5A1 ALDH7A1 AMT ANKRD11 AP1S2 ARID1B ARX ASXL3 ATRX AUTS2 BBS10 BCKDK BRAF BTD CACNA1C CACNA1F CAMTA1 CASK CC2D1A CC2D2A CDKL5 CEP290 CHD2 CHD7 CHD8 CNTNAP2 COG5 CREBBP CTNNB1 DCX DEAF1 DEPDC5 DHCR7 DMD DMPK DPYD DYRK1A EEF1A2 EHMT1 FGD1 FGFR2 FMR1 FOLR1 FOXG1 FOXP1 FRMPD4 FTSJ1 GAMT GATM GNS GRIA3 GRIN2B GUCY2D HCN1 HDAC4 HEPACAM HERC2 HGSNAT HOXA1 HRAS HSD17B10 IGF2 IL1RAPL1 IQSEC2 KANSL1 KCNJ11 KDM5C KDM6A KRAS L1CAM L2HGDH LAMP2 MAGEL2 MAOA MAP2K1 MBD5 MECP2 MED12 MEF2C MID1 MKKS MMACHC MMUT NAGLU NDP NEXMIF NF1 NFIX NHS NIPBL NLGN3 NLGN4X NPHP1 NRXN1 NSD1 OCRL OPHN1 OTC PAFAH1B1 PAH PCDH19 PEX7 PHF6 PHF8 PIK3R2 POMGNT1 POMT1 PQBP1 PRODH PRSS12 PTCHD1 PTEN PTPN11 RAB39B RAI1 RNF135 RPE65 RPGRIP1L SATB2 SCN1A SCN2A SCN8A SETBP1 SETD5 SGSH SHANK2 SHANK3 SLC6A8 SLC9A6 SMAD4 SMARCA2 SMC1A SPRED1 SRCAP STXBP1 SYN1 SYNE1 SYNGAP1 TBR1 TCF4 TSC1 TSC2 TUSC3 UBE3A UPF3B VPS13B YWHAE
Column: 13229_2020_355_MOESM18_ESM.xlsx-Supplemental_Table_5-Betancur_ASD

Genes (99): ADNP ANK2 ANKRD11 AP2S1 ARID1B ASH1L ASXL3 BCL11A CACNA1E CACNA2D3 CELF4 CHD2 CHD8 CORO1A CREBBP CTNNB1 DEAF1 DIP2A DNMT3A DPYSL2 DSCAM DYNC1H1 DYRK1A ELAVL3 FOXP1 FOXP2 GABRB2 GABRB3 GFAP GIGYF1 GNAI1 GRIA2 GRIN2B HDLBP HECTD4 IRF2BPL KCNMA1 KCNQ3 KDM6B KIAA0232 KMT2C KMT2E KMT5B LDB1 LRRC4C MAP1A MBD5 MED13L MKX MYT1L NACC1 NCOA1 NR3C2 NRXN1 NSD1 NUP155 PAX5 PHF12 PHF2 PHF21A POGZ PPP1R9B PPP2R5D PPP5C PRR12 PTEN PTK7 RFX3 RORB SATB1 SCN1A SCN2A SETD5 SHANK2 SHANK3 SIN3A SKI SLC6A1 SMARCC2 SPAST SRPRA STXBP1 SYNGAP1 TAOK1 TBL1XR1 TBR1 TCF20 TCF4 TCF7L2 TEK TLK2 TM9SF4 TRAF7 TRIM23 TRIP12 UBR1 VEZF1 WAC ZMYND8
Column: 13229_2020_355_MOESM18_ESM.xlsx-Supplemental_Table_5-Statterstrom_ASD

Genes (12): AFF2 ANOS1 ASTN2 ATRX CACNA1C CHD8 DLGAP2 EHMT1 KCNQ2 SATB2 SCN2A TENM1
Column: 13229_2020_Article_355.nxml--Study_description
Caption: knockout (KO) of other top ranked ASD genes assayed in neural cell types (Table **2**)  Overlap of PMS differentially expressed genes (FDR < 5%) with other ASD iPSC transcriptome studiesTarget geneSHANK3CHD8CRISPR/Cas9 heterozygous KOTCF4shRNA KDMBD5NRXN1ATRXCRISPR/Cas9 homozygous KO

Genes (6): ATRX CHD8 MBD5 NRXN1 SHANK3 TCF4
Column: 13229_2020_Article_355.nxml--hiPSC-NPCs

Paper: PMC7304190 (part 4 of 4)
